Paper: PMC9457885
Source: Rummagene, which extracts columns of genes from supplementary tables. Genes are given as human symbols even where the study used another organism, and not in the table's order.

Column: molecules-27-05687.nxml--Gene_Name
Caption: A total of five proteins were significantly regulated following DEX implant intervention in CRVO (**Table 1**)  Regulated proteins following dexamethasone (DEX) intervention in experimental CRVOFKBP5UBQLN4CADM3NGFRDHDH
Genes (5): DHDH, CADM3, UBQLN4, NGFR, FKBP5
